Paper: PMC9886283 (part 94 of 238)
Gene lists read by software from the paper's tables and supplementary files (Rummagene). Names were converted to human gene symbols, whatever the organism studied; row order is not kept.

Column: Table1.XLSX-target_module_dn_symbol-Unnamed_50
Caption: Click here for additional data file
Genes (2331): A2M AACS AADAC AAK1 AAR2 AARS1 AASS AATF ABAT ABCA6 ABCC8 ABCD3 ABCD4 ABCE1 ABCF2 ABCF3 ABCG4 ABHD10 ABHD11 ABHD17A ABHD4 ABHD8 ABI3BP ACACA ACADM ACADVL ACBD3 ACD ACKR1 ACLY ACOT9 ACOX2 ACP6 ACSS3 ACTA2 ACTB ACTN1 ACTN2 ACTN3 ACTN4 ACVR2A ACVRL1 ADAM23 ADAM9 ADAMTS6 ADAMTSL2 ADAP2 ADCY3 ADGRB1 ADGRB2 ADH5 ADI1 ADIPOQ ADISSP ADNP ADORA3 AFG3L2 AGBL2 AGGF1 AGTR1 AHCY AIDA AIF1 AIMP2 AIRIM AK2 AKAP11 AKAP3 AKR1A1 AKR1C1 AKR7A2 AKT1 AKT3 ALAD ALAS1 ALDH1A1 ALDH1L1 ALDH3B1 ALDH4A1 ALDH7A1 ALDH9A1 ALDOA ALG5 ALOXE3 ALPK1 AMPD1 AMZ2 ANAPC1 ANAPC5 ANGPTL2 ANKMY1 ANKRA2 ANKRD26 ANO2 ANP32A ANP32B ANXA2 ANXA4 ANXA5 ANXA7 AP1B1 AP2A2 AP2S1 AP3B2 AP3D1 AP3M2 AP5Z1 APBB1IP APIP APOBEC3G APOL3 APOOL APPBP2 APPL2 ARAP1 ARB2A ARF4 ARF6 ARFGAP1 ARFGAP2 ARFGAP3 ARFIP2 ARG2 ARHGAP1 ARHGAP10 ARHGAP12 ARHGAP19 ARHGAP33 ARHGAP44 ARHGEF28 ARID1A ARID4B ARK2N ARL2 ARL4C ARL6IP4 ARL6IP5 ARMC1 ARMCX1 ARMCX4 ARMCX6 ARMH3 ARNT2 ARPC1B ARPC3 ARPC4 ARPC5 ARPP19 ART3 ASCC3 ASF1B ASH2L ASIC2 ASNSD1 ASPM ASRGL1 ATAD3A ATF4 ATF5 ATG13 ATG2B ATIC ATMIN ATP11A ATP13A2 ATP1B1 ATP1B3 ATP5F1A ATP5F1D ATP5IF1 ATP5MF ATP5MJ ATP5PF ATP5PO ATP6V0A1 ATP6V0B ATP6V0E2 ATP6V1E1 ATP6V1F ATP7A ATXN2 ATXN7 AUNIP AURKA AURKAIP1 AVEN AVPR1A B2M B3GALT2 B3GALT4 B3GNT3 B3GNT4 B4GAT1 BABAM2 BAD BAG1 BAG2 BAHD1 BAIAP3 BATF3 BAZ1A BAZ2B BBIP1 BBLN BBOF1 BBOX1 BBS9 BBX BCAS2 BCHE BCL7A BCL7B BCL7C BCLAF1 BCORL1 BCS1L BDH2 BECN1 BEND5 BEX3 BEX4 BIN2 BIN3 BIRC5 BLMH BLTP2 BLVRA BLVRB BMP7 BMX BNC1 BNIP3 BNIP3L BOLA1 BOP1 BORA BPNT2 BRD3 BRD3OS BRD8 BRPF1 BSDC1 BSN BSPRY BTAF1 BTBD3 BUB1 BUB3 BUD23 BUD31 BZW1 C10orf95 C11orf24 C1GALT1 C1QTNF1 C1orf174 C2CD3 C2CD5 C3orf18 C4BPA C5orf15 C8orf33 CA12 CA5B CACFD1 CACNA1C CACNA1D CACNA1G CACNA1H CACNA2D1 CACNA2D2 CACNG4 CADM3 CALB2 CALCOCO1 CALU CALY CAMK1D CAMK2B CAMKV CAMLG CAMP CAMSAP2 CAND1 CANT1 CAPN7 CAPZA1 CAPZA2 CARD10 CARD14 CARD9 CARS2 CASC3 CASD1 CASK CASP2 CASP3 CASP7 CASQ1 CAST CBFA2T3 CBX1 CBX5 CBX7 CBY1 CCDC170 CCDC177 CCDC186 CCDC51 CCDC59 CCDC68 CCDC85B CCDC86 CCDC90B CCDC92 CCK CCL11 CCN1 CCNA2 CCNB2 CCND1 CCND2 CCNF CCNI CCPG1 CCR2 CCR4 CCR5 CCSER2 CCT4 CCT5 CCT7 CCT8 CD14 CD163 CD1D CD300A CD300C CD320 CD40 CD44 CD52 CD53 CD58 CD68 CD69 CD81 CD99 CDC123 CDC14A CDC20 CDC25A CDC25B CDC6 CDCA3 CDCA8 CDH2 CDK1 CDK14 CDK18 CDK19 CDK2AP1 CDK4 CDK5R2 CDK5RAP3 CDK6 CDK7 CDKL1 CDKN3 CDON CEBPB CEBPZ CEMIP2 CENPA CENPM CENPN CEP131 CEP295 CEP72 CERT1 CFAP46 CFDP1 CHAF1A CHAF1B CHERP CHFR CHMP1A CHMP4A CHMP7 CHPT1 CHST1 CHST11 CHSY1 CHUK CIAO2B CIC CIDEA CIITA CILP CINP CIRBP CIRSR CKAP4 CKB CKS2 CLCF1 CLCN2 CLCN3 CLDN1 CLDN11 CLDN8 CLDND1 CLEC16A CLEC5A CLIC1 CLIC2 CLIC3 CLIC4 CLIC5 CLK3 CLN3 CLN6 CLPP CLPTM1 CLSTN1 CLTC CLUH CLUL1 CMAS CNDP2 CNIH1 CNKSR2 CNOT1 CNOT3 CNOT7 CNPPD1 CNTNAP1 COA1 COASY COG2 COG4 COL16A1 COL17A1 COL4A4 COL5A1 COL5A3 COL6A3 COL8A2 COLEC12 COLQ COMMD4 COMMD8 COMT COPE COPS3 COPZ2 COQ4 COQ7 COQ9 CORO2B COTL1 COX10 COX16 COX5A COX5B COX6B1 COX7C COX8A CPE CPLANE1 CPNE3 CPT1A CPTP CRABP2 CRAT CREBZF CRELD1 CRELD2 CRIM1 CRISPLD2 CRK CROCC CRTAP CRYZ CRYZL1 CSE1L CSF2 CSK CSNK1D CSNK2B CSRNP2 CSRP1 CST3 CSTF1 CSTPP1 CTDNEP1 CTLA4 CTNNB1 CTPS1 CTPS2 CTR9 CUEDC1 CUL2 CUL7 CUTC CWF19L1 CXCL14 CXCL8 CYB5R1 CYCS CYLD CYP46A1 CYP4F11 CYP7A1 CYRIA CYTH4 CYTIP DAGLA DAP3 DAPK2 DBF4 DBI DBN1 DBR1 DCK DCLK2 DCLRE1A DCTD DCTPP1 DCXR DDAH1 DDIT4 DDO DDR1 DDX17 DDX39A DDX3Y DDX46 DDX50 DECR1 DENND1B DENND6B DENR DEPDC5 DERA DESI1 DFFB DHCR24 DHCR7 DHRS11 DHRS3 DHX15 DHX57 DIAPH1 DIMT1 DIP2A DIPK1A DIPK2B DKC1 DKK1 DLAT DLD DLEC1 DLG2 DLGAP5 DLK1 DLK2 DMAC2L DMPK DNAI2 DNAI4 DNAJA3 DNAJB1 DNAJC17 DNAJC2 DNAJC8 DNAJC9 DNAL4 DNALI1 DNM1L DNMT3A DNMT3B DOCK3 DOCK6 DOK1 DPAGT1 DPH5 DPM3 DPP6 DPYD DPYSL2 DRAP1 DRC11 DROSHA DSG3 DTL DTNB DTX2 DTX3 DUSP1 DUSP11 DUSP14 DUSP3 DUT DYNC2H1 DYNLRB1 DYRK1A E2F4 E4F1 EBNA1BP2 ECD ECHDC1 ECHS1 ECT2 EDN1 EEF1A1 EEF1A2 EEF1B2 EEF1D EEIG1 EFCAB11 EFCAB14 EGFL6 EHMT2 EIF1 EIF3A EIF3F EIF3G EIF3K EIF4A3 EIF4B EIF4E EIF4EBP1 EIF4EBP2 EIF4G1 EIF5 ELAC2 ELAPOR1 ELAVL4 ELK3 ELMO1 ELMO3 ELOVL6 ELP1 ELP4 EMC2 EMC8 EMD EML4 EMP3 ENDOD1 ENOPH1 ENOSF1 ENTR1 ENTREP3 ENY2 EOGT EPB41L4A EPHB1 EPN2 EPN3 EPOR EPRS1 ERBB2 ERBIN ERCC2 ERCC5 ERG28 ERGIC2 ERLIN2 ERMAP ERN1 ERP29 ESRP2 ETFB ETV6 EVC EXO1 EXOSC4 EXOSC7 EXOSC8 EXOSC9 EXT1 EXTL3 F10 F2R F3 F8 FABP5 FADS1 FAF1 FAH FAM111A FAM117A FAM174C FAM222B FANCA FANCI FAP FARP1 FASTK FASTKD2 FBLN1 FBLN2 FBP1 FBXL2 FBXO2 FBXO21 FBXO7 FBXW2 FCMR FDXR FERMT2 FEZ1 FGD2 FGL2 FH FHIT FHL2 FHOD1 FHOD3 FIBP FIG4 FILIP1L FKBP1A FKBP4 FKRP FKTN FLAD1 FLCN FLT4 FMNL1 FNBP4 FNDC3B FOLR2 FOLR3 FOXD2 FOXI1 FOXM1 FOXN1 FOXO1 FOXO4 FPR2 FPR3 FRAT2 FRMPD1 FRY FTH1 FTL FTSJ1 FUT1 FUT9 FXR2 FZD6 G6PC3 G6PD GAB1 GABBR2 GABPB1 GABRA1 GABRD GABRG2 GABRG3 GABRP GADD45GIP1 GALNT1 GALT GATAD2A GBP2 GBX2 GCC1 GCN1 GDI2 GEMIN4 GFPT1 GFUS GGA3 GGNBP2 GGT1 GHITM GID4 GINS1 GINS2 GINS4 GIPC2 GIT1 GJA1 GJA5 GK3 GLB1 GLDC GLO1 GLRX GLRX3 GLS GLS2 GLUD1 GLUD2 GMNN GMPPA GNAI2 GNAL GNAS GNB2 GNB5 GNG10 GNG12 GNG13 GNG5 GNPAT GNPDA1 GNRH1 GOLGA1 GOLGA3 GOLGA4 GOLGA7 GOLPH3L GOSR2 GPAA1 GPATCH2L GPD1L GPI GPN1 GPN3 GPR132 GPR3 GPR39 GPR65 GPR85 GPRC5A GPT GPX4 GRAP2 GRB7 GREB1 GRHL2 GRIK1 GRPEL1 GRSF1 GRWD1 GSTA1 GSTM4 GTF2H5 GTF3A GTF3C3 GTPBP3 GTPBP8 GTSE1 GUCY1A1 GUCY1B1 GYG1 H1-10 H2AZ1 H2BC9 HACD3 HACL2 HADH HAT1 HAUS4 HBP1 HCN2 HDAC1 HDAC2 HDAC9 HEATR1 HECTD3 HECTD4 HERPUD1 HGF HGSNAT HIF1AN HIGD2A HINFP HJURP HLA-DOA HLA-DPA1 HLA-DRB1 HLA-E HLTF HMG20B HMGCR HMGCS1 HMMR HNRNPA2B1 HNRNPD HNRNPF HNRNPR HNRNPUL1 HOMER1 HOMER3 HOXA2 HOXB2 HOXB3 HOXC13 HOXD3 HOXD9 HPN HPRT1 HPS4 HPSE HRH1 HRH3 HRK HSBP1 HSD11B2 HSD17B10 HSD17B2 HSD17B8 HSF2 HSPA1A HSPA4 HSPA4L HSPA8 HSPBP1 HSPD1 HSPE1 HSPG2 HTATSF1 HYI IARS2 IBTK ICA1 ICAM3 ICAM5 ICMT IDI1 IDUA IER2 IER5 IFIT2 IFNAR1 IFRD2 IFT140 IFT20 IFT25 IFT74 IGBP1 IGF2R IGFBP4 IKBKB IKZF3 IKZF5 IL1A IL36R IL4R ILF3 IMPA2 IMPDH2 ING2 ING3 ING4 INO80B INPP1 INSIG1 INTS1 INTS3 INTS9 INVS IP6K1 IPCEF1 IPO7 IPO9 IQCB1 IQGAP1 IQSEC2 IQSEC3 IRAG2 IRF1 IRF2 IRF6 ISYNA1 ITCH ITGA1 ITGAE ITGAX ITGB5 ITGB7 ITM2B ITPA JADE1 JADE2 JAG1 JAG2 JHY JMJD6 JPT1 KANK2 KANSL1L KARS1 KAT2A KAT7 KBTBD4 KCNA1 KCNB1 KCNH6 KCNJ8 KCNJ9 KCNK15 KCNMB2 KCTD15 KCTD17 KCTD5 KDELR2 KDM2A KDM3A KDM6A KDM7A KDR KDSR KEAP1 KHDRBS1 KHDRBS2 KHDRBS3 KIAA0319 KIF18B KIF20A KIF20B KIF22 KIF2C KIF3B KIF3C KIF5C KIRREL1 KL KLF12 KLF7 KLHL12 KLHL23 KLHL24 KLK12 KLK13 KLK7 KLRB1 KNL1 KPNA2 KRT10 KRT18 KRT23 KRT6A KRT75 KRT8 L1CAM L3MBTL1 LAIR1 LAMB1 LAMC1 LAMP1 LAMP3 LAMTOR2 LAMTOR5 LAPTM5 LARP1 LARS1 LARS2 LBR LCK LCOR LDAH LDHA LDHB LETMD1 LGALS1 LGALS4 LGALS9 LGI1 LIG1 LIG3 LIMD2 LIN7B LIPA LMO2 LOXL2 LPCAT4 LPGAT1 LRBA LRFN3 LRIG1 LRP12 LRP2 LRP6 LRRC1 LRRC14 LRRC15 LRRC2 LRRC20 LRRC42 LRRC59 LRRFIP1 LRRK1 LRRN2 LSG1 LSM1 LSM14A LSM2 LSM3 LSM4 LSM6 LY6G6C LY75 LYPLA1 LYRM1 LYRM4 MACROD1 MAD2L1 MAGED1 MAGI2 MAGOH MAGOHB MAGT1 MALL MAML1 MAN1A1 MAN2A2 MANBA MAOA MAP2K6 MAP2K7 MAP3K4 MAP3K7 MAP3K7CL MAP4 MAP6D1 MAPK13 MAPK3 MAPK8IP1 MAPK8IP2 MARCKSL1 MARF1 MARK2 MAST2 MAT2A MAU2 MAZ MBNL1 MBTPS1 MCM10 MCM2 MCM5 MCM6 MCM9 MCOLN3 MCPH1 MCRS1 MCUR1 MDH1 ME2 MECP2 MECR MED1 MED12 MED14 MED22 MED6 MEGF6 MELK MEPCE MEST MET METTL1 MEX3C MFF MFNG MGAT4B MGST2 MICAL3 MICU2 MID2 MIER2 MIF MINPP1 MKNK2 MKRN2 MKS1 MLEC MLLT11 MLST8 MMP19 MMP2 MMP24 MMRN1 MMRN2 MNT MOB3B MORF4L1 MPC1 MPC2 MPDZ MPHOSPH6 MPHOSPH9 MPST MPZL1 MRFAP1L1 MRM2 MRM3 MROH7 MRPL12 MRPL16 MRPL19 MRPL20 MRPL23 MRPL24 MRPL28 MRPL33 MRPL42 MRPL48 MRPL58 MRPL9 MRPS16 MRPS2 MRPS33 MRPS34 MRPS7 MRTFA MSH3 MSN MSRB1 MST1 MSX1 MT2A MTDH MTERF3 MTFR1 MTHFD2 MTHFD2L MTHFS MTMR6 MTO1 MTRR MUS81 MXRA5 MYC MYCBP MYF5 MYH10 MYL6 MYO6 MZB1 MZF1 MZT2A N4BP2L1 NAA16 NAA40 NAIP NALF2 NARF NCAPD3 NCAPG NCAPG2 NCAPH NCBP1 NCBP3 NCK2 NCKAP1 NCOA3 NCOR1 NDFIP1 NDOR1 NDRG1 NDST3 NDUFA9 NDUFAB1 NDUFAF3 NDUFB1 NDUFB3 NDUFB6 NDUFB7 NDUFC1 NDUFS3 NECTIN3 NEFM NELFA NELFB NELL2 NENF NES NEU3 NEUROD2 NEUROD6 NF1 NFATC2IP NFE2L3 NFIB NFKB2 NFKBIE NGF NHLH2 NHP2 NINL NIPA2 NIPSNAP1 NIT1 NLGN3 NLGN4Y NLRP2 NLRP3 NMD3 NME3 NME4 NMI NMT1 NMU NNT NOC2L NOC3L NOL3 NOLC1 NOP56 NPDC1 NPEPL1 NPLOC4 NPM1 NPTX2 NPY1R NR2C1 NR2F2 NR2F6 NR4A2 NR6A1 NRIP1 NRN1 NRP1 NRXN2 NSA2 NSD2 NSDHL NSMF NSUN3 NT5M NTAN1 NTHL1 NUBP2 NUCKS1 NUDCD3 NUDT1 NUP155 NUP37 NUP54 NUP62 NUP85 NUP88 NUP93 NUP98 NUPR1 NUSAP1 NVL OARD1 OAT OCA2 ODF2 OFD1 OGDH OLA1 OLFML1 OMD OPTN OR10H3 ORC2 ORC3 ORC4 OSBPL10 OSGIN1 OTUB2 OXA1L OXLD1 OXSR1 OXTR P2RX7 P2RY1 PABPC4 PAF1 PAFAH1B3 PAICS PAK4 PALB2 PALS1 PAM16 PAN2 PAOX PAPPA PAPSS1 PARN PARP11 PARP2 PARP4 PATZ1 PBLD PBXIP1 PCBD1 PCBP4 PCCB PCDHA9 PCDHB6 PCDHGA3 PCK2 PCLAF PCM1 PCMT1 PCNA PCNP PCOLCE PCSK5 PCYT1B PDE4A PDE5A PDE6B PDE9A PDGFA PDGFB PDGFC PDHA1 PDHX PDIA3 PDK1 PDS5A PDSS1 PDYN PEA15 PEBP1 PEG10 PEG3 PEMT PEX10 PFAS PFKFB1 PFKFB2 PFN1 PGAM1 PGM1 PGM5 PGPEP1 PGRMC1 PHB1 PHB2 PHC3 PHF20 PHF7 PHTF1 PHTF2 PHYHIP PI4K2A PIAS1 PIAS2 PIDD1 PIGC PIGR PIGT PIGZ PIK3C2A PIK3C2B PIK3C3 PIK3CA PIK3CB PIK3CD PILRB PIP4K2B PIP5K1A PITPNA PITPNB PITX1 PKD1 PKN1 PLA2G12A PLA2G4A PLA2R1 PLAAT3 PLAAT4 PLCB3 PLCG1 PLD3 PLEKHA5 PLEKHA6 PLEKHJ1 PLEKHO1 PLIN2 PLK1 PLK3 PLOD3 PLPBP PLPPR4 PLS1 PLVAP PLXNA1 PMEPA1 PMF1 PMM2 PMP2 PMPCA PNOC PNP PODXL2 POFUT1 POLA1 POLA2 POLDIP2 POLR1C POLR1D POLR2C POLR2F POLR2G POLR2L POLR3D POMP POMT1 PON3 POP1 POP5 PPA2 PPIA PPIE PPIP5K1 PPM1G PPP1CA PPP1CB PPP1CC PPP1R12A PPP1R13L PPP1R14B PPP2CA PPP2R3A PPP2R3C PPP2R5E PPWD1 PRAF2 PRC1 PRDM1 PRDM13 PRDX1 PRDX4 PRELID3A PRELID3B PRICKLE3 PRIM1 PRIM2 PRKAG2 PRKCI PRKG1 PRKN PRKRIP1 PRKX PRMT1 PROCR PROS1 PRPF38B PRPF4 PRPF8 PRR5 PRR7 PRRC2B PRRC2C PRRX1 PRSS16 PRSS23 PRUNE1 PRUNE2 PSIP1 PSKH1 PSMA4 PSMA7 PSMB3 PSMB5 PSMB8 PSMC6 PSMD10 PSMD14 PSMD3 PSMD4 PSMD9 PSME1 PSME2 PSME3 PSMG1 PSMG2 PTBP1 PTCH1 PTGDS PTGES PTK2B PTOV1 PTPN1 PTPN12 PTPN2 PTPRF PTPRH PTPRM PTPRU PTTG1 PTTG1IP PUF60 PUS7 PWP1 PXDN PXMP2 PXMP4 PYGL QSER1 QTRT2 R3HCC1 R3HCC1L RAB13 RAB1B RAB23 RAB26 RAB28 RAB32 RAB5A RABAC1 RABGAP1L RABGGTB RAC2 RACGAP1 RAD9A RAE1 RALB RALY RAMP2 RAN RANBP10 RAP1GAP RAP1GDS1 RAPGEF3 RAPGEF4 RARG RASA1 RASA4 RASGRF1 RASGRP3 RASL10A RASL11B RBBP7 RBCK1 RBFOX1 RBM10 RBM14 RBM15B RBM26 RBM41 RBM42 RBM8A RBP4 RBX1 RCHY1 RCN1 RDH11 RECQL RECQL4 REEP5 RELB RER1 RETREG2 RETREG3 RFC3 RFK RFNG RFTN1 RFX3 RGCC RGL2 RGS5 RHBDF1 RHBDL1 RHOA RHOD RHOT2 RIC8A RIMBP2 RIMS2 RING1 RIPK4 RIT1 RLF RLN2 RMDN1 RNASEH2A RND3 RNF122 RNF128 RNF13 RNF187 RNF220 RNF41 RNFT2 RNH1 RNMT RNPS1 ROBO4 ROGDI ROR2 RORC RPA1 RPA2 RPA3 RPF1 RPGR RPH3AL RPIA RPL11 RPL12 RPL13A RPL18 RPL22 RPL23A RPL24 RPL26 RPL26L1 RPL29 RPL31 RPL34 RPL36 RPL36AL RPL37 RPL37A RPL38 RPL4 RPLP0 RPLP2 RPN1 RPP30 RPRD2 RPS13 RPS14 RPS19 RPS2 RPS20 RPS23 RPS24 RPS27A RPS27L RPS29 RPS3A RPS4X RPS4Y1 RPS6 RPS6KA1 RPS6KA4 RPS6KA6 RPS8 RPSA RRAGA RRP15 RRP1B RSAD1 RSU1 RTN2 RTRAF RUNDC3A RUNDC3B RUNX1T1 RUSC2 RUVBL1 RWDD1 RXYLT1 RYR3 S100A13 S1PR4 SAC3D1 SACM1L SACS SAE1 SAMD9 SAP30L SAR1B SARAF SBNO2 SCAF8 SCAMP2 SCAMP4 SCAND1 SCAPER SCARB1 SCARB2 SCARF1 SCCPDH SCD SCG5 SCGB1D2 SCML1 SCN4A SCN7A SCN8A SCNN1D SCP2 SCYL3 SDC1 SDF2L1 SDHA SDHB SDR39U1 SEC13 SEC14L5 SEC23A SEC24A SECISBP2L SEH1L SEL1L SELENBP1 SELENOT SELPLG SEMA4F SENP7 SERBP1 SERPINB13 SERPINE2 SERPINH1 SET SETD1B SETD3 SF3B2 SF3B3 SFN SFPQ SFXN3 SGCA SGPL1 SGSM2 SH2B1 SH2D1A SH2D3A SH2D4A SH3BGRL3 SH3BP2 SH3GL1 SH3PXD2A SHB SHCBP1 SHLD2 SHMT2 SIAH1 SIAH2 SIDT2 SIRT6 SIVA1 SKAP2 SKIC2 SKIC8 SKP1 SKP2 SLBP SLC11A1 SLC12A6 SLC12A7 SLC15A3 SLC16A10 SLC16A4 SLC1A2 SLC1A5 SLC20A1 SLC25A22 SLC25A28 SLC25A46 SLC25A5 SLC26A6 SLC27A5 SLC28A3 SLC29A2 SLC2A9 SLC30A5 SLC34A2 SLC35A2 SLC35B1 SLC35F6 SLC35G2 SLC38A6 SLC39A4 SLC41A3 SLC4A3 SLC68A1 SLC6A9 SLC9A2 SLC9A6 SLIRP SMARCA4 SMARCD2 SMARCE1 SMC1A SMC2 SMC4 SMC5 SMC6 SMIM7 SMPD3 SMS SMUG1 SMYD5 SNAI2 SNAP23 SNAPC5 SNF8 SNRNP25 SNRPA1 SNRPB SNRPC SNRPD3 SNRPF SNW1 SNX11 SNX16 SNX17 SNX24 SNX27 SNX6 SOD1 SORBS1 SOWAHC SOX12 SOX4 SP1 SPAG5 SPAG7 SPATA2 SPCS3 SPDL1 SPEG SPG11 SPG21 SPHK1 SPIDR SPINT1 SPOP SPOUT1 SPR SPRR1A SPRYD7 SPTBN1 SPTBN4 SQLE SQSTM1 SREBF1 SRGAP2 SRM SRP54 SRP72 SRPRB SRPX2 SRRM1 SRSF6 SRSF7 SS18 SSB SSBP1 SSNA1 SSR1 SSRP1 SSX2IP SSX7 ST13 STAM2 STAMBP STAT4 STAT6 STC1 STIM1 STK38L STK4 STN1 STOML2 STS STUB1 STX10 STX4 STX6 STXBP1 STXBP2 SUCLG2 SUGP1 SULF1 SULT4A1 SUMO1 SUMO3 SUPT20H SUPT5H SUPT7L SUPV3L1 SUV39H1 SUV39H2 SV2A SWAP70 SYNM SYNRG SYPL1 SYT5 TACC2 TACC3 TADA3 TAF10 TAF12 TAF13 TAF1B TAF4B TAF9 TAF9B TALDO1 TARBP1 TARS1 TATDN2 TBC1D22A TBC1D5 TBCB TBCD TBCE TBP TBX1 TBX19 TBX21 TBX5 TCERG1 TCF3 TCF4 TCF7L1 TCN2 TCP11L1 TDP1 TEAD4 TEDC2 TENM4 TENT4A TERF2IP TERT TES TEX14 TEX261 TFAP2A TFDP1 TFF3 TFPI TFPI2 TGFB1I1 TGFBI TGOLN2 THAP11 THNSL2 THOC7 THTPA THY1 THYN1 TIA1 TIMELESS TIMM17A TIMM8B TIMM9 TINF2 TIPIN TIPRL TJP2 TK1 TK2 TKFC TKT TLCD3A TLE1 TLE5 TLN1 TLN2 TM4SF5 TM9SF2 TMBIM4 TMBIM6 TMCO1 TMCO6 TMED1 TMED10 TMED2 TMED3 TMEM109 TMEM11 TMEM144 TMEM147 TMEM242 TMEM260 TMEM39A TMEM39B TMEM50A TMEM97 TMPO TMSB10 TMUB2 TMX1 TNFAIP8 TNFRSF12A TNFRSF1A TNIP1 TNKS TNMD TNN TNNI3 TNPO1 TNS4 TOLLIP TOM1L1 TOMM20 TOMM34 TOMM70 TOP2A TOP2B TOP3B TOR1A TOR1AIP1 TOX TOX4 TP53AIP1 TP53BP2 TP53I3 TP73 TPCN1 TPD52L2 TPGS2 TPI1 TPM1 TPSAB1 TPST2 TPX2 TRA2A TRADD TRAF2 TRAF6 TRAK2 TRANK1 TRAP1 TRAPPC3 TRAPPC4 TRAPPC6A TRIB3 TRIM13 TRIM2 TRIM28 TRIM3 TRIM33 TRIM44 TRIM5 TRIM8 TRIP10 TRIT1 TRMT13 TRMT61A TRNAU1AP TRPS1 TSC22D3 TSC22D4 TSEN34 TSGA10 TSHZ2 TSLIG3A TSNAX TSNAXIP1 TSPAN13 TSPAN4 TSPAN6 TSR2 TTC13 TTC22 TTC28 TTC31 TTF1 TTK TUBB TUBB4B TUBB6 TUBG1 TUFT1 TUT1 TWF2 TXLNA TXNDC15 TXNDC9 TXNRD1 TXNRD3 TYMS U2AF2 UAP1 UBA3 UBA52 UBA6 UBAP2 UBAP2L UBE2A UBE2C UBE2D2 UBE2E1 UBE2M UBE2S UBE2W UBE2Z UBE3C UBN1 UBXN4 UBXN7 UCN UCP2 UFD1 UGCG ULK1 UNC13A UNC13B UNC45A UNG UNKL UPF2 UPP1 UQCR10 URB1 URI1 USP1 USP21 USP22 USP24 USP25 USP34 USP39 USP47 USP48 USP6NL USP7 USP8 UTP18 UXT VAC14 VANGL1 VAPA VAPB VAT1 VCAN VCP VCPIP1 VDAC1 VEGFA VEZF1 VIL1 VIPAS39 VPS13B VPS26A VPS39 VPS45 VPS4B WASF2 WASHC4 WASHC5 WBP2 WDHD1 WDR3 WDR33 WDR47 WDR6 WDR70 WDR82 WDTC1 WFDC1 WHRN WIPF2 WNK1 WT1 XBP1 XPO1 YAP1 YBX1 YBX3 YES1 YIPF3 YIPF6 YKT6 YME1L1 YPEL5 YTHDC2 YTHDF1 YTHDF2 YWHAE ZBED2 ZBP1 ZBTB1 ZBTB33 ZBTB44 ZC3H11A ZC3H13 ZC3H3 ZC3H4 ZCCHC10 ZCCHC4 ZER1 ZFP36 ZFP36L2 ZFP69B ZFPL1 ZFR2 ZFTRAF1 ZFYVE26 ZKSCAN3 ZMAT5 ZNF12 ZNF132 ZNF154 ZNF174 ZNF197 ZNF202 ZNF22 ZNF224 ZNF236 ZNF239 ZNF254 ZNF276 ZNF282 ZNF337 ZNF34 ZNF391 ZNF394 ZNF395 ZNF408 ZNF423 ZNF44 ZNF440 ZNF442 ZNF451 ZNF473 ZNF484 ZNF500 ZNF506 ZNF552 ZNF571 ZNF592 ZNF646 ZNF672 ZNF675 ZNF688 ZNF764 ZNF768 ZNF771 ZNF839 ZNHIT3 ZNHIT6 ZNRD2 ZSCAN18 ZSCAN5A ZSWIM8 ZWILCH
